Paper: PMC6820973
Gene lists read by software from the paper's tables and supplementary files (Rummagene). Names were converted to human gene symbols, whatever the organism studied; row order is not kept.

Column: 13073_2019_674_MOESM2_ESM.xlsx-Hoja1-Table_S2_List_of_qPCR_primers
Caption: protocol. Primers for PCR amplification and sequencing were designed with the PyroMark® Assay Design **2**  Additional file 2: Table S2. Primers sequences
Genes (5): IL15 IL1B IL1R2 IL6 RPL38
